Paper: PMC7877561
Gene lists read by software from the paper's tables and supplementary files (Rummagene). Names were converted to human gene symbols, whatever the organism studied; row order is not kept.

Column: bgaa056_suppl_supplementary_table.doc-0-Gene
Caption: HQP012148, HQP000201, HQP071160, HQP017098 and HQP010978, respectively. The other primer sequences are presented in **Supplementary Table 1**  Click here for additional data file
Genes (7): RPL3 DUOXA2 MYC AKT1 EGFR DUOX2 GAPDH
